Source: Rummagene, which extracts columns of genes from supplementary tables. Genes are given as human symbols even where the study used another organism, and not in the table's order.

Genes (23): ABL2 BMX BTK DDR1 EGFR EPHA1 EPHA4 EPHB2 EPHB6 ERBB2 FES FGFR2 FLT3 IGF1R JAK1 JAK2 LYN NTRK2 PTK2B RYK TEC TXK ZAP70
Column: v1.xml-TABLE_1-Symbol

Paper: PMC5006942
